Paper: PMC3978018
Gene lists read by software from the paper's tables and supplementary files (Rummagene). Names were converted to human gene symbols, whatever the organism studied; row order is not kept.

Column: pone.0094147.s008.xlsx-S4_BRCA-Table_S5_-_correlation_between_Z-score_and_S-score_for_BRCA_tumor
Caption: negative extremes (Z score >3) in at least one tumor type are listed in **Table S5**  Correlation between Z-score and S-score for BRCA tumor. Each spreadsheet lists all human genes with S-scores that were positive or negative extremes (Z-score >3).(XLSX)  Click here for additional data file
Genes (71): ADGRV1, AFDN, AKAP11, APC, ARID1A, ASXL2, ATM, AZIN1, B4GALT3, BAP1, BRCA2, C8orf76, CBFB, CDH1, COP1, CTCF, CTH, DEDD, DERL1, DHX30, ELOC, EMC2, ENY2, EXOSC4, F11R, FAM91A1, FBXO28, FSIP2, KMT2C, LRRFIP1, MAP2K4, MAP3K1, MAP3K6, MED30, MEF2C, MRPL13, MRPL55, MRPL9, MTBP, MTDH, MTERF3, MYCBP2, NCOR1, NDUFB9, POLR2K, PSMD4, PTEN, PUF60, RABIF, RAD21, RB1, RIDA, SCNM1, SETD2, SETDB1, SLC25A44, SPEN, SYNE1, TAF2, TATDN1, TBCE, THSD4, TP53, TRAPPC8, TTN, UQCRB, VAV3, XIRP2, YWHAZ, ZFHX3, ZNF706

Column: pone.0094147.s008.xlsx-S4_GBM-Table_S4_-_correlation_between_Z-score_and_S-score_for_GBM_tumor
Genes (219): ABCA13, ABCF2, ABRAXAS2, ACADSB, ACO2, ACTR1A, ADAMTS13, ADCK2, AGK, AP3M1, ARF5, ARHGEF25, ARPC1A, ASCC1, ASL, ATAD1, ATE1, ATP23, ATXN10, AVIL, B4GALNT1, BCL7B, BMS1, BRAT1, BTAF1, C7orf25, CAAP1, CACNA1H, CACUL1, CAPZA2, CCAR1, CCDC186, CCM2, CCNY, CCSER2, CCT6A, CDK4, CDK5, CDKN2A, CDKN2B, CHCHD2, CHIC2, CHPF2, CHUK, CNNM2, COX15, CPSF4, CRCP, CUL2, CWF19L1, CYP27B1, CYREN, DDX56, DENND10, DEPDC5, DIP2C, DMRTA1, DNAH11, DNAJB12, DNAJC30, DNMBP, EEF1AKMT3, EGFR, EIF3A, EIF4EBP2, ELAVL2, FAM204A, FASTK, FBH1, FBXL15, FGFR2, FIP1L1, FOCAD, FRA10AC1, GATAD1, GBF1, GIGYF2, GNB2, GSTK1, GSX2, HACD4, HAUS6, HERC4, HERPUD2, HGF, HIF1AN, HILPDA, HUS1, IFIT5, IFNA1, IFNA10, IFNA13, IFNA14, IFNA16, IFNA17, IFNA2, IFNA5, IFNA6, IFNA7, IFNA8, IFNE, IFNW1, IFT74, IKZF5, IL6, INSR, IPMK, JAK2, KAT6B, KIF5B, KIN, KLHL9, LANCL2, LCOR, LDB1, LNX1, LRRC27, MARCHF9, MATCAP2, MCMBP, MCU, MET, METTL1, MICU1, MIPEP, MLLT3, MMS19, MORN4, MOSPD3, MRPS17, MSS51, MTAP, MTPAP, NDST2, NDUFB8, NF1, NIPSNAP2, NOD1, NT5C2, NUFIP1, PANK1, PARG, PCGF6, PDCD11, PDCD4, PDGFRA, PDZD8, PHKG1, PIK3C2B, PLAA, PLCH2, PLOD3, POLL, POLR3A, POR, PPP1R15B, PPP2R2D, PRPF18, PSPH, PTEN, PTPN12, RABGEF1, RB1, RBM17, RCC1L, RHEB, RINT1, RNLS, RUFY2, SAMD8, SAR1A, SEC23IP, SEC24C, SEC61G, SEMA3E, SFXN2, SHOC2, SIRT1, SLC25A16, SLC25A28, STYXL1, SUMF2, SUPV3L1, TBL2, TET1, TFAM, TFPI2, TIAL1, TMEM60, TMUB1, TNKS2, TP53, TSFM, TSPAN31, TSPAN32, TTYH3, TUBGCP2, TUSC1, UBE2D1, UPP1, UROS, VOPP1, VSTM2A, VTI1A, WAC, WAPL, WASHC2C, WBP4, XPNPEP1, YME1L1, YWHAH, ZDHHC16, ZFYVE27, ZMYND11, ZNF25, ZNF713, ZNF746, ZNHIT1, ZRANB1

Column: pone.0094147.s008.xlsx-S4_OV-Table_S4_-_correlation_between_Z-score_and_S-score_for_OV_tumor
Genes (27): ARFGAP3, ARHGAP35, ARID1A, BIN3, BRCA1, CCAR2, CCDC25, CHD9, CHMP7, INTS10, L3MBTL2, LATS2, MAP2K4, MSH3, NF1, PACSIN2, PPP2R2A, PTEN, RB1, SCAMP1, TBC1D22A, TP53, UBE2D3, VPS37A, WWP2, ZNF18, ZNF554

Column: pone.0094147.s008.xlsx-S4_COADREAD-Table_S4_-_correlation_between_Z-score_and_S-score_for_COADREAD_tumor
Genes (394): AAR2, ACADVL, ACOT8, ACTR5, ADNP, ADNP2, ADPRM, ADRM1, AHCY, AKAP10, ANKRD10, APC, ARFGAP1, ARFGEF1, ARFGEF2, ARFRP1, ARHGEF7, ARK2N, ARL11, ASAH1, ASXL1, ATP11A, ATP5F1A, ATP5F1E, ATP6V1B2, ATP6V1C1, ATP9A, ATP9B, ATPAF2, AURKA, B4GALT5, BLCAP, BMPR1A, BOP1, C18orf21, C18orf32, C1QBP, C8orf33, CABLES2, CBFA2T2, CCDC25, CCDC68, CDC16, CDC42BPB, CDCA2, CDH26, CDK5RAP1, CEP192, CEP250, CEP76, CHCHD7, CHD6, CHMP4B, CHMP7, CHUK, CIMIP1, CKAP2, CNDP2, COL9A3, COMMD6, COMMD7, COPS3, COPS5, COX10, CPAP, CPNE1, CRYL1, CSE1L, CSTF1, CTDP1, CTNNBL1, CTSA, CUL4A, CXXC1, DBNDD2, DDX27, DERL2, DHRS7B, DHX35, DIDO1, DIS3, DLGAP4, DNAJC5, DNTTIP1, DPM1, DSC2, DSG2, DSN1, DYM, DYNLRB1, EBAG9, EDEM2, EDRF1, EEF1AKMT1, EIF2S2, EIF3E, EIF3H, EIF4A1, EIF6, ELAC1, ELAC2, ELF1, ELOC, ELP2, EMC2, EMC6, ENTPD4, ENTPD6, ENY2, EPB41L1, EPHX2, ERCC5, ERGIC3, ESCO1, ESCO2, FAM91A1, FECH, FLII, FNDC11, GEMIN4, GID4, GID8, GLOD4, GMEB2, GPALPP1, GPBP1, GRTP1, GSR, GSS, GTF2F2, GTF3A, HDHD2, HIBADH, HM13, HMGB1, HNF4A, HSF1, IFT52, ING1, INTS8, ITCH, KCNG1, KCTD9, KIF3B, KPNA3, LMAN1, LNX2, LSM14B, MALSU1, MALT1, MANBAL, MAP1LC3A, MAP2K1, MAP2K4, MAPK6, MAPRE1, MBD1, MBD2, ME2, MED11, MED4, METTL4, MEX3C, MFAP1, MFHAS1, MICU2, MOCS3, MPDU1, MRGBP, MRM3, MRPL57, MRPS31, MTDH, MTERF3, MTG2, MTIF3, MTMR6, MTUS1, MYBL2, NAPG, NARS1, NAT1, NCBP3, NCOA3, NCOA5, NCOA6, NCOR1, NDC80, NDRG3, NDUFAF1, NDUFB9, NDUFV2, NEK3, NELFCD, NEURL2, NFS1, NPEPL1, NSMAF, NUDCD1, NUDCD3, NUDT18, NUFIP1, OSBPL2, OSER1, OTUD6B, PAFAH1B1, PAN3, PARD6B, PARP4, PBK, PCID2, PCK1, PCM1, PCMTD2, PDRG1, PEDS1, PFDN4, PHACTR3, PHF20, PHF20L1, PHF23, PIGN, PIGT, PIGU, PIK3C3, PINX1, PLAGL2, PLCG1, PLTP, POFUT1, POLI, POLR1D, POLR3D, POMP, POP1, PPP1R3D, PPP2R2A, PPP3CC, PRELID3B, PRPF6, PSMA7, PSMB6, PTDSS1, PTEN, PTGR3, PTK2, PTPN1, PTPN2, PUF60, PXMP4, RAB22A, RAB2A, RAB5IF, RABEP1, RAD21, RAE1, RALBP1, RALY, RAP2A, RBBP8, RBM12, RBM39, REEP4, RELCH, RIDA, RMC1, RNASEH2B, RNF138, RNF139, RNF167, RNF6, ROCK1, RPAIN, RPL21, RPL30, RPN2, RPS21, RRS1, RTF2, RTRAF, RTTN, SALL4, SAP18, SCAND1, SEH1L, SERINC3, SERPINB8, SH2D4A, SLC13A3, SLC25A11, SLC25A32, SLC35H1, SLC39A14, SLC39A6, SLC52A2, SLC9A8, SMAD2, SMAD4, SMCHD1, SNRPD1, SNX21, SOCS6, SPATA2, SPG11, SQLE, SRC, SS18, SS18L1, STAU1, STK24, STK3, STK4, STX16, SUGT1, SUPT20H, SYS1, TAF4, TATDN1, TFDP1, TGDS, TGFBR2, TGIF2, TIGD5, TM9SF2, TM9SF4, TMTC4, TNFRSF10A, TNFRSF10B, TNKS, TOMM34, TOP1, TOP3A, TP53, TP53RK, TPD52L2, TPX2, TRPC4AP, TSR1, TTC19, TUBGCP3, TXNL1, TXNL4A, TYMS, UBAC2, UBE2C, UBE2G1, UBE3A, UBL3, UCHL3, UCKL1, UFM1, UPF3A, UQCC1, USP14, USP8, USPL1, UTP14C, VAPA, VAPB, VCPIP1, VIRMA, VPS4B, VSTM2L, WASF3, WASHC5, WBP4, WDR7, WFDC10B, XPO4, XPO7, YTHDF1, YWHAB, YWHAE, YWHAZ, ZC3H13, ZFP64, ZGPAT, ZHX3, ZMYM2, ZMYND8, ZNF18, ZNF217, ZNF236, ZNF24, ZNF334, ZNF335, ZNF34, ZNF407, ZNF696, ZNF706, ZNF707, ZSWIM1, ZSWIM3, ZSWIM7
